Paper: PMC6797824
Source: Rummagene, which extracts columns of genes from supplementary tables. Genes are given as human symbols even where the study used another organism, and not in the table's order.

Column: Table_3.DOCX-0-ACP5
Caption: of 260 genes that contained the TSO genes included in the current IUIS classification (**Supplementary Table 3**)  Click here for additional data file
Genes (29): ACTB, ADA, ADAM17, AICDA, AIRE, AK2, AP3B1, APOL1, ATM, B2M, BCL10, BLM, BLNK, BTK, C1QA, C1QB, C1QC, C1R, C1S, C2, C3, C4A, C4B, C5, C6, C7, C8A, C8B, C9

Column: Table_3.DOCX-0-CARD14
Caption: of 260 genes that contained the TSO genes included in the current IUIS classification (**Supplementary Table 3**)  Click here for additional data file
Genes (29): CARD9, CASP10, CASP8, CCBE1, CD19, CD247, CD27, CD3D, CD3E, CD3G, CD40, CD40LG, CD46, CD55, CD59, CD79A, CD79B, CD81, CD8A, CEBPE, CFB, CFD, CFH, CFHR1, CFHR2, CFHR3, CFHR4, CFHR5, CFI

Column: Table_3.DOCX-0-CFP
Caption: of 260 genes that contained the TSO genes included in the current IUIS classification (**Supplementary Table 3**)  Click here for additional data file
Genes (29): CFTR, CHD7, CIITA, CLCN7, CORO1A, CR2, CSF2RA, CSF2RB, CSF3R, CTC1, CTLA4, CTSC, CXCR4, CYBA, CYBB, DCLRE1C, DKC1, DNMT3B, DOCK8, ELANE, EXTL3, FADD, FAS, FASLG, FCGR3A, FCN3, FERMT3, FOXN1, RIGI

Column: Table_3.DOCX-0-FOXP3
Caption: of 260 genes that contained the TSO genes included in the current IUIS classification (**Supplementary Table 3**)  Click here for additional data file
Genes (28): FPR1, G6PC3, G6PD, GATA2, GFI1, HAX1, HMOX1, ICOS, IFIH1, IFNAR2, IFNGR1, IFNGR2, IGLL1, IKBKG, IL10, IL10RA, IL10RB, IL12B, IL12RB1, IL17F, IL17RA, IL1RN, IL21, IL21R, IL2RA, IL2RG, IL36RN, IRAK1

Column: Table_3.DOCX-0-IL7R
Caption: of 260 genes that contained the TSO genes included in the current IUIS classification (**Supplementary Table 3**)  Click here for additional data file
Genes (29): IRAK4, IRF7, IRF8, ITCH, ITGB2, ITK, JAK3, KDM6A, KMT2D, KRAS, LAMTOR2, LIG1, LIG4, LPIN2, LYST, MAGT1, MASP2, MCM4, MEFV, MOGS, MRTFA, MS4A1, MSH6, MTHFD1, MVK, MYD88, NBAS, NCF1, NFKB1

Column: Table_3.DOCX-0-NCF2
Caption: of 260 genes that contained the TSO genes included in the current IUIS classification (**Supplementary Table 3**)  Click here for additional data file
Genes (29): NCF4, NCSTN, NFKB1, NFKBIA, NHEJ1, NHP2, NLRP12, NLRP3, NOD2, NOP10, NRAS, ORAI1, OSTM1, PEPD, PIK3CD, PIK3R1, PLCG2, PLEKHM1, PMS2, PNP, POLE2, PRF1, PRKDC, PSEN1, PSENEN, PSMB8, PSTPIP1, PTEN, PTPRC

Column: Table_3.DOCX-0-RAB27A
Caption: of 260 genes that contained the TSO genes included in the current IUIS classification (**Supplementary Table 3**)  Click here for additional data file
Genes (27): RAC2, RAG1, RAG2, RANBP2, RFX5, RFXANK, RFXAP, RNASEH2A, RNASEH2B, RNASEH2C, RNF168, SAMD9, SAMHD1, SBDS, SEMA3E, SERPING1, SH2D1A, SH3BP2, SLC29A3, SLC35C1, SLC46A1, SMARCAL1, SNX10, SP110, SPINK5, STAT1, STAT3

Column: Table_3.DOCX-0-STAT5B
Caption: of 260 genes that contained the TSO genes included in the current IUIS classification (**Supplementary Table 3**)  Click here for additional data file
Genes (27): STIM1, STING1, STK4, STX11, STXBP2, TAP1, TAP2, TAPBP, TBK1, TBX1, TCIRG1, TCN2, TERT, TFRC, THBD, TICAM1, TINF2, TIRAP, TLR3, TMC6, TMC8, TNFAIP3, TNFRSF11A, TNFRSF13B, TNFRSF13C, TNFRSF1A, TNFRSF4

Column: Table_3.DOCX-0-TNFSF11
Caption: of 260 genes that contained the TSO genes included in the current IUIS classification (**Supplementary Table 3**)  Click here for additional data file
Genes (19): NCOR2, SKIC3, TPP1, TPP2, TRAF3, TRAF3IP2, TREX1, TYK2, UNC13D, UNC93B1, UNG, USB1, VPS13B, WAS, WIPF1, WRAP53, XIAP, ZAP70, ZBTB24

Column: Table_4.DOCX-0-Gene
Caption: data of all patients (n = 61) included in the study are summarized in **Supplementary Tables 4**  Click here for additional data file
Genes (23): ADA, BTK, DNAI2, DSG1, G6PD, IKBKG, IKZF1, LRBA, MMACHC, NOD2, PIK3R1, PLCG2, RAG2, RECQL4, SIX6, SKIC2, SLC27A4, STAT1, STAT3, TNFRSF13B, TRAF3, UNC13D, XIAP

Column: Table_6.DOCX-0-Gene
Caption: reported in the main databases (dnSNP, ExAC, gnomAD), and the computational predictions were discordant (**Supplementary Table 6**)  Click here for additional data file
Genes (114): ADA, AIRE, ALG13, AP3B1, ATM, BLM, C1QA, C1R, C1S, C2, C3, C4B, C5, C6, C7, C8A, C9, CARD9, CD19, CD247, CD3G, CD55, CD79A, CD8A, CEBPE, CFB, CFH, CFI, CFP, CHD7, CIITA, CORO1A, CR2, CSF3R, CTLA4, CTSC, CYBB, DCLRE1C, DKC1, DNMT3B, DOCK8, ERCC3, FAS, FOXN1, G6PC3, GFI1, HAX1, IFNGR2, IL12B, IL12RB2, IL17RA, IL21R, IL7R, IRAK4, ITCH, ITGB2, ITK, JAK2, JAK3, KMT2D, KRAS, LIG1, LIG4, LPIN2, LRRC8A, LYST, MAN2B1, MBL2, MEFV, MPO, MTHFD1, NCF1, NCF2, NFKBIA, NHP2, NLRP12, NLRP3, NOD2, PEPD, PIK3CD, PIK3R1, PLCG2, PMM2, PRKDC, PSMB8, PSTPIP1, PTPRC, RAG1, RAG2, RECQL4, RFXANK, SKIC2, SLC46A1, STAT1, STK4, STX11, TAP1, TAP2, TBK1, TCIRG1, TERT, TICAM1, TLR3, TMC8, TNFRSF11A, TNFRSF1A, TRAF3, TYK2, UNC13D, USB1, VPS13B, WIPF1, ZAP70, ZBTB24

Column: fimmu-10-02325.nxml--Gene
Caption: included in the current IUIS classification led to a molecular diagnosis in 12 cases (**Table 4**)  Relevant genetic findings in patients included in this studyPIK3R1TNFRSF13BIKBKGSTAT3XIAPG6PDSTAT1PLCG2ADASKIV2LMMACHCSLC27A4DSG1DNAI2SIX6RECQL4UNC13DRAG2TRAF3NOD2
Genes (20): ADA, DNAI2, DSG1, G6PD, IKBKG, MMACHC, NOD2, PIK3R1, PLCG2, RAG2, RECQL4, SIX6, SKIC2, SLC27A4, STAT1, STAT3, TNFRSF13B, TRAF3, UNC13D, XIAP
